Paper: PMC3766266 (part 13 of 105)
Gene lists read by software from the paper's tables and supplementary files (Rummagene). Names were converted to human gene symbols, whatever the organism studied; row order is not kept.

Column: 1476-4598-12-70-S6.xlsx-c2_all_v3_1_symbols_7ARACNE_FAe-ENO1
Genes (2409): AARS2, ABCA1, ABCA6, ABCB4, ABCB9, ABCC5, ABCD3, ABCE1, ABCG5, ABHD14B, ABI1, ABI3BP, ABITRAM, ABL1, ACACA, ACADL, ACD, ACKR3, ACLY, ACOX3, ACP5, ACTA1, ACTA2, ACTB, ACTG1, ACTG2, ACTN1, ACTN2, ACTN4, ADAM23, ADAM28, ADAMDEC1, ADAMTS8, ADAMTS9, ADARB1, ADCY1, ADGRE2, ADGRG3, ADH5, ADIPOQ, ADM, ADRM1, ADSL, AEBP2, AFG3L2, AFP, AGL, AGO2, AGPAT5, AGR2, AGRN, AGTPBP1, AGTR2, AGTRAP, AHCY, AHDC1, AIFM1, AIMP2, AIRE, AJAP1, AK2, AKAP5, AKIRIN1, AKR1B10, AKT1, AKT2, ALAS1, ALB, ALDH18A1, ALDH1A2, ALDH2, ALDH3A2, ALDH5A1, ALDH6A1, ALDOB, ALDOC, ALG14, ALG8, ALOX12, ALOX5, ALYREF, AMD1, AMMECR1, AMOTL2, AMPD3, AMPH, AMT, ANK1, ANKRD11, ANKRD28, ANKS1A, ANLN, ANP32B, ANXA1, ANXA2, ANXA3, ANXA5, ANXA6, ANXA8L1, AP2A1, AP2A2, AP2M1, AP3D1, AP3S2, APBA1, APEX2, APH1A, API5, APLP1, APOA1, APOBEC3C, APOD, APOE, APP, AQP3, AQP4, AQP9, ARB2A, ARC, ARF4, ARFGEF1, ARHGAP17, ARHGAP23, ARHGAP4, ARHGAP8, ARHGDIA, ARHGDIB, ARHGEF2, ARHGEF3, ARHGEF37, ARID5B, ARIH1, ARL4C, ARL6IP4, ARNT, ARPC1A, ARPC1B, ARRB1, ARRDC3, ARX, ASAH1, ASAP1, ASAP3, ASB2, ASB4, ASB7, ASCC1, ASIC2, ASPA, ASPDH, ASPM, ATF1, ATF6B, ATG12, ATG16L1, ATN1, ATP10D, ATP13A3, ATP1A2, ATP2A1, ATP5F1B, ATP5F1D, ATP5IF1, ATP5MC1, ATP5MG, ATP5MK, ATP5PF, ATP6AP1, ATP6AP2, ATP6V0A2, ATP6V0D1, ATP6V0E1, ATP6V1A, ATP8B1, ATRX, ATXN1, AURKA, AURKB, AXIN2, AZGP1, AZIN1, B2M, B3GNT2, B3GNT7, B4GALT3, BAAT, BAD, BAG3, BAHCC1, BBC3, BBOF1, BBOX1, BBS4, BBS9, BCAR1, BCAT1, BCKDHA, BCL2, BCL2A1, BCL6, BCL7A, BCS1L, BDKRB2, BDNF, BEAN1, BEX3, BHLHE22, BHLHE40, BICD1, BICDL1, BICDL2, BIK, BIRC3, BIRC5, BLMH, BLOC1S5, BMP2, BMP4, BMPER, BNIP3, BNIP3L, BOC, BPI, BRAF, BRCA2, BRD2, BRF1, BRPF1, BSX, BTG1, BTG2, BTG3, BTN2A1, BUB1, BUB1B, C11orf24, C1GALT1, C1QC, C1S, C1orf116, C2orf68, C7, C8B, CA12, CA3, CA9, CAB39, CABYR, CACNA1G, CACNA2D1, CAD, CADM2, CALB2, CALM1, CALM2, CALM3, CALML5, CALU, CAMK1, CAMK1G, CAMK2A, CAMK2D, CAMKK2, CAMSAP2, CANT1, CAPG, CAPN6, CAPZA2, CARD8, CASP1, CASP3, CASP6, CASP7, CASP8, CASP8AP2, CAT, CAV1, CAVIN1, CAVIN3, CBFA2T2, CBL, CBLB, CBS, CCDC141, CCDC3, CCDC38, CCDC82, CCKBR, CCL11, CCL2, CCL23, CCL27, CCL5, CCN1, CCN2, CCNA1, CCNA2, CCNB2, CCND1, CCND2, CCND3, CCNDBP1, CCNE1, CCNE2, CCNT1, CCNT2, CCR1, CCR3, CCR4, CCR5, CCR6, CCR8, CCT6A, CCT8, CD14, CD19, CD1B, CD1D, CD1E, CD22, CD247, CD28, CD38, CD3E, CD44, CD55, CD59, CD6, CD69, CD80, CD81, CD83, CD86, CD8A, CD8B, CD99, CDC20, CDC26, CDC37L1, CDC42, CDC45, CDCA2, CDCA8, CDH1, CDH15, CDH22, CDHR3, CDK1, CDK13, CDK19, CDK2, CDK2AP2, CDK4, CDK6, CDK9, CDKN1B, CDKN1C, CDKN3, CDO1, CDT1, CELSR2, CEMIP2, CENPA, CENPK, CENPV, CEP164, CERS6, CFAP57, CFAP65, CFD, CFL2, CFP, CGA, CH25H, CHCHD10, CHCHD7, CHD1, CHDH, CHEK2, CHFR, CHL1, CHMP1A, CHMP2A, CHP2, CHRM5, CHRNB2, CHSY1, CIDEC, CIITA, CISH, CKLF, CKS1B, CLASP1, CLDN1, CLDN14, CLDN6, CLEC4A, CLEC4D, CLEC6A, CLGN, CLIP3, CLIP4, CLK1, CLOCK, CLRN3, CLSTN2, CLSTN3, CLU, CNN3, CNOT3, CNOT6, CNOT7, CNPY2, CNR1, COL11A1, COL12A1, COL14A1, COL2A1, COL3A1, COL4A5, COL4A6, COL5A2, COL6A1, COL6A3, COL8A1, COMMD10, COMMD3, COPS2, CORO1A, COTL1, COX6A1, COX7A1, COX7B, COX7C, CP, CPA1, CPB2, CPD, CPE, CPN1, CPS1, CPSF4L, CPSF6, CPXM1, CRABP2, CRADD, CREB1, CREB3L1, CREBBP, CRIP1, CRISPLD1, CRISPLD2, CRK, CRYAA, CRYBG2, CRYL1, CSDE1, CSMD3, CSN2, CSNK1A1, CSNK1G3, CSRP2, CTBP1, CTCF, CTH, CTHRC1, CTNNA1, CTNNB1, CTPS1, CTSB, CTSD, CTSE, CTSH, CTSO, CTSS, CUEDC2, CUL2, CUL5, CUX1, CX3CL1, CX3CR1, CXCL12, CXCL13, CXCL14, CXCL3, CXCL6, CXCL8, CXCL9, CXXC5, CYB5A, CYB5R1, CYB5R4, CYBRD1, CYFIP2, CYP11B1, CYP2B6, CYP2C8, CYP2F1, CYP2S1, CYP3A5, CYP4V2, CYP51A1, CYP7A1, CYP7B1, CYTH1, CYTH2, DAAM2, DAB2, DAG1, DAXX, DBT, DCAF7, DCN, DCX, DCXR, DDB2, DDIT3, DDIT4L, DDX11, DDX17, DDX21, DDX52, DDX60, DECR1, DEFA3, DEFA6, DEFB103A, DEFB124, DEGS1, DERL3, DESI2, DGKB, DGKG, DGKQ, DHCR24, DHDDS, DHFR, DHRS7, DHX40, DHX9, DICER1, DIDO1, DIO3, DIPK2A, DISP2, DKK1, DKK3, DLAT, DLC1, DLG3, DLG4, DLGAP4, DLL3, DMBT1, DMD, DMTF1, DMTN, DNAAF10, DNAH1, DNAJB1, DNAJB6, DNAJC6, DNALI1, DNER, DNM2, DNMT1, DNMT3B, DNTTIP2, DOCK1, DOCK4, DOCK9, DOT1L, DPH7, DPM2, DPT, DPYD, DPYSL2, DRC9, DRD2, DRG1, DST, DTYMK, DUOX1, DUSP1, DUSP2, DUSP4, DUT, DVL1, DVL3, DYNLL2, DYRK1A, DYRK3, DZIP1, DZIP3, E2F2, E2F5, EBNA1BP2, EBP, ECHS1, ECM1, EDEM3, EDN1, EDNRA, EEF1A1, EEF2KMT, EFEMP1, EFHD1, EFNA2, EFNB3, EFS, EGFR, EGR1, EGR2, EGR3, EGR4, EHHADH, EID2, EIF2A, EIF2AK2, EIF3H, EIF3L, EIF4A2, EIF4B, EIF4EBP1, EIF5, EIF5A, ELAC2, ELAVL1, ELF4, ELF5, ELK4, ELL, ELMO1, ELN, ELOA, ELOB, ELOVL5, EMB, EMG1, EMILIN2, EMP1, ENDOD1, ENO1, ENPP1, ENPP3, ENPP7, EP300, EPB41L3, EPHA3, EPHB1, EPHB2, EPN1, EPOR, EPRS1, EPS8, ERBB3, ERBB4, ERC1, ERCC1, ERCC3, ERCC5, EREG, ERN1, ESR1, ESRRB, ESS2, ESYT2, ETHE1, ETNK1, ETS1, ETS2, ETV1, EVA1A, EVI2B, EVL, EVPL, EWSR1, EXO1, EXOC2, EXOSC7, EXPH5, EXT1, EXTL1, EZH2, F11, F11R, F13A1, F2R, F8, FAAH, FABP1, FADD, FAH, FAM111A, FAM120AOS, FAM120C, FAM162A, FAM171A1, FAM181B, FAM199X, FAM89B, FAN1, FANCA, FANCF, FANCG, FASLG, FBLN1, FBLN5, FBN1, FBXL2, FBXO21, FBXO5, FBXW2, FCGR2A, FCGR2B, FCN1, FCRL5, FDFT1, FECH, FEM1B, FERMT1, FES, FGD4, FGF1, FGF14, FGF18, FGF2, FGF20, FGF22, FGF23, FGF4, FGF5, FGF6, FGFR3, FGFR4, FGG, FHL1, FHOD3, FKBP5, FLAD1, FLG, FLNA, FLNB, FLOT2, FLT1, FLT3, FLT3LG, FN1, FN3K, FNTA, FOS, FOSB, FOSL1, FOXC1, FOXM1, FOXO4, FOXP4, FOXS1, FRK, FRMPD4, FST, FTH1, FUBP1, FUCA1, FXYD6, FYB2, FYN, FZD1, FZD10, GAB2, GABARAPL1, GABBR2, GABPB1, GABRQ, GAD1, GADD45A, GADD45B, GALE, GALNT10, GALNT2, GALNT3, GALNTL5, GALT, GARNL3, GAS1, GAST, GATA3, GATAD1, GATD3, GATM, GBE1, GBP1, GBP4, GCAT, GCH1, GDE1, GDF15, GDF3, GDF9, GEM, GET1, GFER, GFPT2, GFRA2, GFRA4, GGT1, GH2, GHR, GIP, GJA10, GJA4, GJA5, GJD2, GKAP1, GLA, GLB1, GLIPR1, GLO1, GLRX, GLS, GLUL, GNA11, GNA14, GNAI1, GNAI3, GNB1, GNB2, GNB3, GNB4, GNG10, GNG12, GNG13, GNG2, GNG3, GNG4, GNG8, GNL1, GNPAT, GOLT1B, GOT1, GP1BB, GPAT4, GPATCH2, GPBAR1, GPC1, GPC3, GPC4, GPI, GPM6B, GPNMB, GPR146, GPR15, GPR162, GPR17, GPR6, GPRIN2, GPT, GPX2, GRAP2, GRB10, GRB7, GREM1, GRIK1, GRIN2B, GRINA, GRK5, GRM6, GRWD1, GSAP, GSC, GSE1, GSK3B, GSN, GSTA2, GSTA3, GSTA4, GSTM1, GSTP1, GTF2A2, GTF2E1, GTF2F1, GTF2H1, GTF2H3, GTF2H4, GTF2IRD2, GTPBP1, GTPBP4, GTSE1, GUCY1A1, GZMA, GZMB, H1-10, H1-2, H1-6, H2AC11, H2AC18, H2AC20, H2AC6, H2AX, H2AZ1, H2BC15, H2BC3, H4C15, H4C8, HAGH, HAL, HAND1, HAUS4, HAUS7, HAUS8, HBA1, HCK, HCN1, HCST, HDAC1, HDAC3, HDAC9, HDGF, HDLBP, HEMK1, HES1, HES5, HEYL, HHEX, HIC2, HIF3A, HINT1, HIPK2, HIPK3, HLA-A, HLA-C, HLA-DPA1, HLA-DPB1, HLA-DQA1, HLA-DQA2, HLA-DRB1, HLA-G, HLF, HLTF, HMBS, HMGB2, HMGB3, HMGCS1, HMGN1, HMMR, HMOX1, HNMT, HNRNPLL, HNRNPR, HOOK1, HOXA10, HOXA7, HOXA9, HOXB13, HOXB6, HOXC6, HPGD, HPGDS, HPRT1, HRAS, HS3ST4, HS3ST5, HS3ST6, HSD11B1, HSD17B10, HSDL2, HSP90AA1, HSP90AB1, HSP90B1, HSPA12A, HSPA14, HSPA1L, HSPA4, HSPA5, HSPA8, HSPA9, HSPB8, HSPG2, HTATSF1, HTR2A, HTR3A, HTRA1, HYAL2, HYOU1, HYPK, ICAM1, ID1, ID2, ID3, IDH1, IDH3A, IDO2, IDS, IDUA, IER3, IER5L, IFFO2, IFI16, IFI27, IFI27L2, IFI44, IFI44L, IFI6, IFIH1, IFIT2, IFITM2, IFITM3, IFNA13, IFNA17, IFNA8, IFNAR1, IFNG, IFNGR1, IFNGR2, IFRD1, IFT52, IGF1, IGF2, IGF2R, IGFBP2, IGFBP3, IGFBP4, IGFBP7, IGLL1, IGSF6, IK, IKBKB, IL10RA, IL10RB, IL12B, IL16, IL17RA, IL17RB, IL18, IL18R1, IL1A, IL1B, IL1R2, IL1RN, IL23R, IL32, IL36A, IL4R, IL5, IL6, IL6ST, IL7R, ILF3, IMPA2, IMPDH2, INCENP, ING1, ING2, INHBA, INPP4B, INPP5B, INPP5D, INSIG1, INSL4, INTS9, IP6K3, IQGAP2, IQGAP3, IRAG2, IRAK1, IRF1, IRF2, IRF7, IRS1, IRS2, IRX4, ISG15, ISYNA1, ITGA2, ITGA2B, ITGA3, ITGA5, ITGA6, ITGA9, ITGAL, ITGB1, ITGB3, ITGB4, ITGB5, ITGB6, ITGB7, ITIH4, ITM2B, ITPA, ITPKA, ITPKB, ITPR3, ITPRIP, ITSN2, JAK1, JAK2, JAKMIP2, JAM2, JAML, JHY, JKAMP, JPH1, JPT1, JUN, JUNB, JUND, JUP, KALRN, KAT2B, KAT6B, KBTBD4, KCMF1, KCNA2, KCNAB1, KCND2, KCNF1, KCNH1, KCNH2, KCNIP4, KCNJ4, KCNK16, KCNK3, KCNK5, KCNMB1, KCTD12, KCTD15, KDELR2, KHSRP, KIF13B, KIF1C, KIFC1, KIR3DL2, KIZ, KL, KLF1, KLF10, KLF4, KLHDC1, KLHL42, KLK11, KLRK1, KMO, KNG1, KNTC1, KPNA2, KPNA5, KPNA6, KPNB1, KRT1, KRT12, KRT13, KRT34, KRT6B, KRT80, KRT81, LAG3, LALBA, LAMA1, LAMA2, LAMA3, LAMA4, LAMB1, LAMB2, LAMC1, LAMP2, LAMP5, LAMTOR5, LAT, LATS1, LATS2, LCA5, LCAT, LCK, LCLAT1, LCN2, LCP1, LCP2, LDHA, LDLR, LEF1, LEFTY1, LGALS3, LGALS3BP, LGALS4, LGMN, LHFPL5, LHFPL6, LHX2, LHX6, LIF, LIG1, LILRB4, LIN9, LIPH, LITAF, LMCD1, LMNB1, LOXL1, LOXL2, LOXL4, LPCAT3, LPCAT4, LPIN3, LRCH1, LRFN3, LRG1, LRP5, LRRC1, LRRN3, LSM11, LSM3, LSM4, LSM7, LTA, LTB, LTBP4, LTBR, LTO1, LUM, LY6G6C, LYN, LYZL6, M6PR, MAD2L1, MAF, MAFF, MAGOHB, MAL, MAML2, MAN1A1, MANBA, MANEAL, MANF, MAP1B, MAP1LC3B, MAP2K1, MAP2K2, MAP2K3, MAP2K4, MAP2K6, MAP3K14, MAP3K5, MAP3K7, MAP3K9, MAP4, MAP4K1, MAP4K4, MAPK1, MAPK10, MAPK11, MAPK13, MAPK15, MAPK3, MAPK7, MAPK8, MAPK9, MAPKAP1, MAPKAPK2, MAPRE1, MARCHF10, MARCHF7, MARK1, MARK2, MARK3, MASP2, MAST4, MAT2B, MAX, MBNL1, MBP, MCF2L2, MCM10, MCM2, MCM3, MCM4, MCM5, MCM6, MCM7, MCM8, MCTS1, MDK, MDM2, ME1, ME3, MEA1, MECP2, MED1, MED15, MED4, MEF2A, MEF2C, MEGF11, MERTK, METRNL, METTL1, MFAP1, MFAP2, MFAP5, MFGE8, MFSD2A, MGLL, MGP, MGRN1, MGST2, MIA, MIB1, MICAL2, MICALL1, MICU2, MINDY1, MIS18A, MITF, MKNK2, MLEC, MLLT3, MLPH, MLX, MLXIP, MMADHC, MMD, MMP1, MMP10, MMP11, MMP14, MMP15, MMP17, MMP2, MMP3, MMRN2, MNAT1, MNT, MOB4, MOV10L1, MPDU1, MPL, MPPE1, MPPED2, MPST, MRPL1, MRPL11, MRPL28, MRPL33, MRPL35, MRPL36, MRPS18B, MRPS35, MRPS5, MS4A1, MSI1, MSL1, MSLN, MSMB, MSN, MT-ND2, MT-ND5, MTARC1, MTCL1, MTCL2, MTF2, MTG1, MTHFD2, MTMR1, MUC2, MUSK, MVD, MX1, MXD3, MYC, MYD88, MYEF2, MYH9, MYL1, MYL12A, MYL2, MYL5, MYL6, MYL6B, MYL9, MYLK, MYO18A, MYO19, MYO1B, MYO1C, MYO1F, MYO5C, MYO6, MYOF, NAB2, NAGLU, NANS, NAP1L1, NASP, NBL1, NBN, NCAM1, NCAPH, NCK1, NCK2, NCKAP1L, NCOA2, NCOA3, NCSTN, NDC80, NDE1, NDN, NDRG1, NDUFA13, NDUFA2, NDUFA3, NDUFAB1, NDUFB8, NECAP2, NEDD4L, NEDD9, NEFH, NEFL, NEIL3, NEK2, NELFA, NELL1, NELL2, NEMP1, NES, NEURL1, NEUROD1, NEUROD2, NFATC1, NFATC2IP, NFATC4, NFE2L3, NFIB, NFIL3, NFIX, NFKB1, NFKBIZ, NFS1, NHERF1, NIBAN1, NID1, NINJ1, NINJ2, NIPA1, NKD1, NKX2-3, NKX3-1, NLRP1, NME2, NMRAL1, NMT1, NMU, NOCT, NOL7, NOLC1, NOP53, NOP56, NOS1, NOTCH2, NPC1, NPC2, NPDC1, NPNT, NPPA, NPPB, NPTX2, NPY2R, NQO1, NR1H3, NR3C1, NR4A1, NRAS, NRBP2, NRGN, NRSN1, NRXN3, NSDHL, NSRP1, NT5C2, NTRK2, NUCLEOLIN, NUDC, NUP107, NUP153, NUP35, NUP37, NXN, NXPH2, OAS2, OAZ3, OBI1, OBSL1, ODC1, ODF1, OGG1, OIP5, OLFM4, OLFML2A, OPA1, OPN3, OPN4, OR11G2, OR7D4, ORC1, ORC2, ORC3, ORM1, OSBPL1A, OSMR, OSTF1, OTC, OTULINL, OTX2, OXCT1, P2RY10, P2RY12, PA2G4, PADI2, PAFAH1B1, PAFAH1B2, PAGR1, PAK1, PAM, PANK3, PAPPA, PAPSS2, PARP1, PARP4, PAX3, PBK, PBXIP1, PCBP4, PCCB, PCDH18, PCDH9, PCDHA2, PCDHA5, PCLAF, PDAP1, PDCD1, PDCD11, PDCD4, PDE10A, PDE4B, PDGFB, PDGFC, PDIA5, PDK1, PDK3, PDK4, PDLIM4, PDPK1, PDPN, PDPR, PDS5A, PECAM1, PEDS1-UBE2V1, PELI1, PELI3, PERP, PEX6, PFDN4, PFKFB3, PFKFB4, PGAP2, PGBD5, PGK1, PGM1, PGM5, PGRMC2, PHACTR2, PHB2, PHC2, PHF21A, PHLDA1, PHLPP1, PHYHIP, PI3, PI4K2B, PIAS3, PICK1, PIDD1, PIK3CA, PIK3CB, PIK3CD, PIK3R1, PIK3R2, PIK3R5, PIP4K2A, PIP4K2C, PITPNM1, PITX2, PKLR, PKP2, PLA2G2A, PLA2G2F, PLA2G7, PLAT, PLAU, PLAUR, PLCB4, PLCG1, PLD1, PLEKHA7, PLEKHB2, PLEKHG3, PLEKHO1, PLIN1, PLK1, PLK2, PLK4, PLLP, PLPP1, PLPP3, PLPP5, PLPPR4, PMAIP1, PMCH, PML, PMP2, PMPCB, PNMT, PNN, PODXL, POLD1, POLD2, POLD4, POLE2, POLR1C, POLR1G, POLR2A, POLR2D, POLR2E, POLR2F, POLR2G, POLR2K, POLR2L, POLR3B, POLR3G, POPDC3, POSTN, PPARG, PPAT, PPIL2, PPM1A, PPM1G, PPM1L, PPP1R15A, PPP1R17, PPP1R3C, PPP2CA, PPP2R1A, PPP2R1B, PPP2R2A, PPP2R2B, PPP2R2C, PPP2R5B, PPP3CA, PPP3CB, PPP3CC, PPT2, PRAG1, PRAM1, PRCP, PRDM15, PRDX1, PRDX2, PRDX4, PREX1, PRF1, PRG3, PRG4, PRICKLE1, PRKAB1, PRKACA, PRKAG3, PRKAR1A, PRKAR1B, PRKCA, PRKCB, PRKCD, PRKCG, PRKCI, PRKD3, PRKDC, PRKN, PRKRA, PRNP, PROCR, PROS1, PROZ, PRP4K, PRRC2C, PRRT1, PRRX1, PRSS8, PSAP, PSAT1, PSCA, PSENEN, PSG1, PSIP1, PSMA1, PSMA2, PSMA3, PSMA7, PSMB1, PSMB10, PSMB2, PSMB5, PSMB6, PSMB8, PSMB9, PSMC1, PSMC2, PSMC3, PSMC4, PSMC5, PSMC6, PSMD1, PSMD10, PSMD13, PSMD2, PSME3, PSME3IP1, PSMG1, PSPH, PTEN, PTGER4, PTGES, PTGES3, PTGIS, PTGR1, PTGS1, PTGS2, PTH, PTMA, PTN, PTP4A2, PTPN14, PTPN21, PTPN3, PTPRK, PTPRR, PTPRT, PTX3, PUM3, PURB, PWP1, PXK, PXMP2, PYCR1, PYGM, PZP, R3HDM4, RAB11A, RAB31, RAB33B, RAB3D, RAB40B, RAB6A, RAB8B, RABGAP1, RABGGTA, RABGGTB, RAC1, RAC2, RAC3, RACGAP1, RACK1, RAD17, RAE1, RAF1, RAG2, RAMP2, RAN, RANBP1, RANBP2, RAP1A, RAP1GDS1, RAPGEF1, RARB, RARG, RARRES2, RASA3, RASA4, RASGRF1, RASGRP2, RASGRP3, RASSF1, RB1, RBBP4, RBBP7, RBCK1, RBFOX2, RBM34, RBM7, RBMX, RBP1, RBP7, RBPJ, RBPMS, RCAN1, RCBTB2, RDX, REC8, RESF1, REST, RET, RFC2, RFC3, RFC5, RFK, RFNG, RFTN1, RGCC, RGMA, RGS1, RGS12, RGS16, RGS2, RGS20, RGS3, RGS6, RHOA, RHOB, RHOBTB3, RHOC, RHOF, RHOG, RHOH, RIBC2, RICTOR, RIDA, RIN1, RIN2, RING1, RIOK3, RIOX2, RIPK4, RIT1, RMND5A, RNASEH2B, RND1, RND3, RNF113A, RNF114, RNF141, RNF149, RNF151, RNF19B, RNFT2, RP2, RPA1, RPA2, RPL10, RPL10A, RPL13A, RPL18A, RPL26, RPL27A, RPL29, RPL32, RPL34, RPL35, RPL36A, RPL38, RPL4, RPL5, RPLP0, RPP40, RPRD1A, RPS12, RPS21, RPS29, RPS3, RPS4X, RPS5, RPS6, RPS6KA1, RPS6KA2, RPS6KA3, RPS6KA4, RPS6KA5, RPS6KB2, RPSA, RPTOR, RPUSD3, RRAS, RREB1, RRM1, RRM2, RRN3, RSAD2, RSPH1, RSPO2, RSPRY1, RTKN2, RUNX1T1, RUNX3, RUSC1, RUVBL1, RUVBL2, RXRA, RYBP, RYR1, S100A10, S100A11, S100A8, S100A9, S100B, S100P, SALL4, SAMHD1, SANBR, SAT1, SATB1, SAV1, SBF2, SBNO1, SBSPON, SCARA5, SCARB1, SCD, SCD5, SCFD1, SCG5, SCGB1A1, SCHIP1, SCIN, SCN8A, SCN9A, SCRN1, SCT, SCUBE2, SCYL2, SDC3, SDC4, SDCBP, SDCBP2, SDHA, SDHAF1, SDHC, SEC14L1, SEC23A, SEC24B, SEC24D, SEC61A1, SEC62, SECISBP2L, SEH1L, SELENOP, SELENOW, SELL, SEMA3B, SENP6, SENP7, SEPTIN4, SEPTIN7, SERF1A, SERPINB1, SERPINB2, SERPIND1, SERPINE1, SERPINF1, SERPINI1, SESN1, SESN3, SETD6, SETX, SF3B1, SFMBT1, SFPQ, SFTPB, SFXN3, SGK1, SGPL1, SGPP2, SH2D1A, SH3BGR, SH3BP4, SH3GL2, SHBG, SHC1, SHC2, SHMT2, SHROOM2, SHTN1, SIAH1, SIPA1, SIX5, SKI, SKP1, SLA, SLAMF1, SLC16A3, SLC17A5, SLC18A2, SLC1A2, SLC1A4, SLC24A1, SLC24A3, SLC25A12, SLC25A23, SLC25A31, SLC25A36, SLC25A4, SLC25A46, SLC25A51, SLC26A11, SLC26A6, SLC29A1, SLC29A3, SLC2A10, SLC2A3, SLC2A5, SLC2A9, SLC30A7, SLC30A9, SLC34A2, SLC35B1, SLC35B4, SLC35D2, SLC39A8, SLC45A3, SLC47A1, SLC4A7, SLC50A1, SLC67A1, SLC6A19, SLC6A20, SLC6A5, SLC7A2, SLC7A3, SLC8A3, SLC9A7, SLPI, SMAD3, SMAD4, SMAGP, SMARCA2, SMARCA4, SMC4, SMC5, SMOX, SMPD4, SMU1, SMURF1, SMURF2, SNAP25, SNCA, SNRNP200, SNRPB2, SNRPD1, SNRPD3, SNRPE, SNRPF, SNTA1, SNX10, SNX8, SOCS1, SOD2, SOD3, SOS1, SOX4, SOX8, SP4, SPAG5, SPARC, SPATA13, SPATA17, SPDL1, SPESP1, SPI1, SPIC, SPINK5, SPIRE2, SPP1, SPRED1, SPRR3, SPSB4, SPTBN1, SPTLC2, SPTSSA, SRC, SRCAP, SRD5A1, SRD5A3, SRGN, SRM, SRPK2, SRPRB, SRSF1, SRSF6, SS18, SSR1, SST, SSX1, SSX4, ST13, ST3GAL2, ST3GAL6, ST8SIA6, STAB1, STARD8, STAT1, STAT3, STAT5A, STAT5B, STC2, STIP1, STK25, STK31, STK39, STMN1, STOML2, STRBP, STT3A, STX16, STX3, STX6, STXBP1, STXBP5L, SUCLA2, SUCLG2, SUMO2, SUPT5H, SUSD4, SYCP1, SYNE1, SYNGR1, SYNM, SYT13, SYTL1, TAB1, TAB2, TACSTD2, TAF10, TAF1B, TAGAP, TAL1, TAP1, TBC1D4, TBC1D9, TBCA, TBL1X, TBL1XR1, TBP, TC2N, TCEA1, TCEAL9, TCEANC2, TCF3, TCF4, TCF7, TCF7L2, TCIM, TDRD7, TEAD4, TEKTIP1, TEN1, TENM4, TENT5A, TERT, TES, TEX261, TF, TFAP2B, TFDP1, TFF1, TFF3, TFRC, TGFA, TGFB3, TGFBI, TGFBR2, TGFBR3, TGM2, THBD, THBS1, THOC1, THRSP, THY1, TIAM1, TIE1, TIGAR, TIMM17A, TIMM21, TIMP1, TIPIN, TLE1, TLE2, TLE3, TLN1, TLR2, TM4SF1, TMC6, TMCC1, TMCO6, TMEM120A, TMEM165, TMEM223, TMEM245, TMEM263, TMEM35A, TMEM38A, TMEM50A, TMEM98, TMPO, TMPRSS4, TMSB15A, TNFAIP3, TNFAIP6, TNFRSF12A, TNFRSF19, TNFRSF1A, TNFRSF1B, TNFRSF25, TNFSF13, TNFSF8, TNIP1, TNNI2, TNS2, TOB1, TOB2, TOM1L2, TOMM20, TOMM22, TOMM70, TOP2A, TOP3B, TOPBP1, TOR4A, TOX4, TP53, TP53BP2, TP63, TP73, TPM2, TPP1, TPPP3, TPR, TPX2, TRAF4, TRAFD1, TRAIP, TRAK1, TRAM2, TRAT1, TREM2, TRIAP1, TRIB2, TRIM22, TRIM25, TRIM26, TRIM47, TRIM59, TRIO, TRIP11, TRIP6, TROAP, TRPM7, TSC2, TSC22D1, TSEN34, TSHZ1, TSPAN1, TSPAN31, TSPAN4, TSPAN9, TSPYL4, TST, TTC17, TTF2, TTK, TTLL1, TTLL4, TTR, TUBA1A, TUBA1C, TUBA4A, TUBB2A, TUBB2B, TUBB3, TUFT1, TUSC3, TWF1, TXN, TXNIP, TXNL1, TXNRD1, TXNRD2, TYMS, TYROBP, UACA, UAP1, UBE2B, UBE2C, UBE2F, UBE2G2, UBE2H, UBE2M, UBE2R2, UBE2S, UBE3A, UBN1, UBN2, UBR5, UBXN10, UBXN7, UCHL5, UGCG, UGT1A3, UGT1A4, UGT1A7, UGT2A3, UGT2B10, UGT2B11, UGT2B15, UNC5B, UNG, UPP1, UQCRH, USF1, USF2, USP1, USP15, USP22, USP34, USP37, UTP25, UXT, VAMP8, VAV2, VAV3, VBP1, VCAM1, VCL, VDAC2, VDR, VEGFA, VENTX, VHL, VIM, VKORC1, VOPP1, VPREB1, VPS28, VPS4B, VPS53, VRTN, VSNL1, VTI1A, VTN, WARS1, WDR33, WDR47, WDR5, WDTC1, WFDC1, WIF1, WNT9B, WSB1, WSB2, WWC1, WWOX, WWTR1, XBP1, XPO7, XRCC1, XRCC5, YES1, YIPF1, YJU2, YRDC, YWHAB, YWHAE, YY1AP1, ZAP70, ZBTB32, ZBTB44, ZC2HC1A, ZC3H13, ZDHHC14, ZEB2, ZFAND2A, ZFAND3, ZFP36L1, ZFP36L2, ZKSCAN1, ZMAT3, ZMAT4, ZMYM2, ZNF154, ZNF185, ZNF212, ZNF274, ZNF318, ZNF367, ZNF404, ZNF43, ZNF512B, ZNF521, ZNF543, ZNF582, ZNF638, ZNF678, ZNF688, ZNF696, ZSWIM4, ZWINT
